Paper: PMC4946878
Source: Rummagene, which extracts columns of genes from supplementary tables. Genes are given as human symbols even where the study used another organism, and not in the table's order.

Column: elife-16270.nxml--Gene_symbol
Caption: to reveal the targeted genes, and 27 candidate genes were identified (Figure 2B and **Table 1**)  Candidate genes enriched in the eight independent screens for genes involved in centrosome loss-induced G1 arrest.DOI: http://dx.doi.org/10.7554/eLife.16270.008TP53TP53BP1TRIM37USP28P21CHD8FBXO42RNF20PCDHGC5TSPY8RWDD3UGT1A9PDSS1BPIFB4PCDHAC2CSNK2A1GAGE7WTAPPRDM11OR56A1TBCELDNAJC9NPIPL3SYDE1TECPR2STOML3DVL3
Genes (26): BPIFB4, CHD8, CSNK2A1, DNAJC9, DVL3, FBXO42, GAGE7, NPIPB3, OR56A1, PCDHAC2, PCDHGC5, PDSS1, PRDM11, RNF20, RWDD3, STOML3, SYDE1, TBCEL, TECPR2, TP53, TP53BP1, TRIM37, TSPY8, UGT1A9, USP28, WTAP
